Paper: PMC10997999
Gene lists read by software from the paper's tables and supplementary files (Rummagene). Names were converted to human gene symbols, whatever the organism studied; row order is not kept.

Column: main.nxml-Table_3-Enter_Name
Genes (7): BEX2, CD36, ENO1, MLLT1, MTHFD1, TP53, TPM1
